Paper: PMC11250992
Gene lists read by software from the paper's tables and supplementary files (Rummagene). Names were converted to human gene symbols, whatever the organism studied; row order is not kept.

Column: v1.xml-Table_3-Kinase_gene
Genes (5): BRAF, NTRK1, NTRK3, RAF1, RET

Column: v1.xml-Table_3-Fusion_partner
Genes (11): CLIP2, ETV6, FNBP1, HMBOX1, KIAA1549, KIF5B, LMNA, MAP4, STRN, TPM3, UPF2
